Paper: PMC6857305
Gene lists read by software from the paper's tables and supplementary files (Rummagene). Names were converted to human gene symbols, whatever the organism studied; row order is not kept.

Column: 13059_2019_1867_MOESM1_ESM.xlsx-Table_S1-Unnamed_1; 13059_2019_1867_MOESM1_ESM.xlsx-Table_S2-Unnamed_10; 13059_2019_1867_MOESM1_ESM.xlsx-Table_S3-Unnamed_10; 13059_2019_1867_MOESM1_ESM.xlsx-Table_S4-Unnamed_1; 13059_2019_1867_MOESM1_ESM.xlsx-Table_S11-Unnamed_1
Caption: in this range of genes, and these cells adequately reproduce human somatic mutagenic processes [**1**]  Additional file 1: Table S1. Provides general sequencing statistics. Tables S2 and S3. Contain a catalogue of all detected SNVs and indels, respectively. Table S4. Contains a summary of all detected genetic alterations. Table S5. Provides the numerical values of de novo SNV signatures. Table S6. Contains numerical data for cosine similarity and Pearson correlation values between SNV signatures. Table S7. Lists all detected and post-filtered SVs. Table S8. Provides all measured IC50 doses on all cell lines. Table S9. Lists the sources of all chemotherapeutic drugs used in this study. Table S10. Provides the identifier, genotype, mutation data and SNV signature contributions of analysed TCGA samples. Table S11. Contains a catalogue of all detected coding SNVs in the ancestral clones. Table S12. Contains aggregated indel profiles according to PCAWG nomenclature
Genes (10): ATM, ATRX, BRCA1, BRCA2, CHEK2, PALB2, RAD51C, RAD52, XRCC2, XRCC3

Column: 13059_2019_1867_MOESM1_ESM.xlsx-Table_S7-Unnamed_13
Genes (8): ATRX, BRCA1, BRCA2, CHEK2, PALB2, RAD51C, XRCC2, XRCC3

Column: 13059_2019_1867_MOESM1_ESM.xlsx-Table_S10-Unnamed_2
Genes (7): ATM, BRCA1, BRCA2, CHEK2, PALB2, RAD51C, RAD54L

Column: 13059_2019_1867_MOESM1_ESM.xlsx-Table_S11-Unnamed_13
Genes (195): ABAT, ABCD4, ACSF2, ACTB, ACTG1, ADAMTSL2, ADCY3, ADGRG6, ADRB3, AHSG, AMOT, ANK2, ANKLE2, ANKS1A, ANP32A, AOX1, AP3S2, AQP12A, ARMC3, ATM, BEGAIN, BMP10, BMPR1A, BOD1L1, CABLES1, CACNA1C, CAD, CARD19, CC2D2A, CDH13, CEP290, CFAP20DC, CHEK2, CLSTN3, CNIH3, CNTN5, COL5A1, CTDSPL2, CTRB2, CTSK, CTTNBP2, CUX2, DDX49, DEPDC1B, DIO1, DLGAP1, DMD, DNAJC8, DOCK4, DSC2, EIF4G3, EPB41, ERC1, FADS1, FAM13A, FAM20B, FBLN1, FGD6, FGF19, FKBP8, FNDC1, FOXP3, FRAS1, FREM1, FREM3, GABBR2, GCN1, GOLGA5, GP9, GPHN, GPR119, GRIK1, GRIN2A, HAP1, HSPA2, HSPA8, IMMT, INTS2, IQCB1, IQSEC1, ITGA11, JMJD1C, KCNH1, KCNJ1, KDM8, KIAA0232, KIF26A, KLHL27, KLHL9, KMT2A, LAMA1, LARGE2, LMOD2, LNX1, LPGAT1, LRBA, LRRC3B, LRRC41, LRRC9, LSS, MAP3K5, MAPK1, METTL21A, MICAL3, MMADHC, MTFMT, NAV3, NBEAL1, NEFH, NEFL, NIT2, NMUR1, NOTCH2, NOX3, NOX4, NUP133, ODC1, PACRGL, PALB2, PALS1, PARP14, PCDH15, PCDHGC3, PDCD6, PHKG1, PIK3R5, PLAA, PLCB4, PLCD4, PLEKHH2, PLEKHO2, PLXDC1, POLE2, PPP2CB, PRDM15, PSMC6, PTH1R, PTPN2, PYGO1, RADX, RBM25, RERG, RIN3, RNPEPL1, RPA1, RYR2, SATB2, SCAPER, SEC61B, SELENOI, SETD4, SF3A1, SH3BP4, SIGIRR, SLC24A2, SLC2A12, SLC38A8, SLCO2B1, SLIT3, SMIM8, SOCS3, SORCS1, ST14, SUSD1, SWAP70, TAF8, TBX4, TEX14, TFB1M, THRAP3, THSD7B, TLL1, TLN1, TMTC1, TNR, TOGARAM2, TRABD2B, TRAPPC11, TSC2, TSSC4, TTBK1, TTI2, TUBAL3, UFL1, UGGT2, UNC5D, USH2A, USP34, WDFY4, WDR6, XIRP1, XKR7, XRCC2, ZBTB2, ZDHHC1
